Gene lists read by software from the paper's tables and supplementary files (Rummagene). Names were converted to human gene symbols, whatever the organism studied; row order is not kept.

Genes (11): GAPDH, TRPA1, TRPC1, TRPC4, TRPC5, TRPM2, TRPM7, TRPV1, TRPV2, TRPV3, TRPV4
Column: fphar-07-00019.nxml--Genes_size
Caption: hTRPV1 (69–4**2**)  Primer sequences used for the synthesis of the probes for in situ hybridization techniqueTRPV1TRPC1TRPM2TRPM7TRPA1

Genes (5): TRPA1, TRPC1, TRPM2, TRPM7, TRPV1
Column: fphar-07-00019.nxml--Genes
Caption: hTRPV1 (69–4**2**)  Primer sequences used for the synthesis of the probes for in situ hybridization techniqueTRPV1TRPC1TRPM2TRPM7TRPA1

Paper: PMC4746322
